Paper: PMC6400406 (part 3 of 3)
Source: Rummagene, which extracts columns of genes from supplementary tables. Genes are given as human symbols even where the study used another organism, and not in the table's order.

Column: pbio.3000152.s015.xls-probes-Gene
Caption: min. smFISH was performed as described previously [67]. Briefly, custom designed smFISH probes (BioCat, **S5 Table**)  Probes used for smFISH.smFISH, single molecule fluorescence in situ hybridization.(XLS)  Click here for additional data file
Genes (6): MAFB, CLIC5, SIX2, CITED1, OLFM3, EGR1
